Paper: PMC10836832
Gene lists read by software from the paper's tables and supplementary files (Rummagene). Names were converted to human gene symbols, whatever the organism studied; row order is not kept.

Column: elife-79592.nxml-Table_1-Housekeeping_gene
Genes (11): TXNL1, SAFB, FBXO38, FNIP1, UGGT1, DTNBP1, MED28, R3HCC1, FOXK1, PIKFYVE, HIPK1

Column: elife-79592-supp1.xlsx-active_regions-Unnamed_7
Genes (393): EIF1, FAU, CLNS1A, CPSF7, SLC38A9, SEPHS1, SNX3, KLHDC10, NCBP1, LTO1, ADD1, PIKFYVE, SERF2, FBRSL1, RAPGEF1, ZNF143, EIF4EBP2, EIF5, SRP14, GSTO1, ARL6IP4, RAB1B, ATP6V0B, KIAA2013, GRPEL1, DGUOK, PARL, TMEM33, ATP6V1F, RPL38, DYNLRB1, MAP1LC3B2, TBC1D17, COPS3, WRNIP1, DYRK1A, DPM2, UBE2R2, BRWD1, IMP3, HIGD2A, NDUFS8, ATG16L1, UBE2L3, RAC1, COPZ1, FBXL5, C9orf78, SOS2, CAPZB, NUDC, ATP5F1B, GSPT1, OCIAD1, PCBP1, PSMB4, CDC5L, DTNBP1, NBR1, RBBP5, ASH2L, AK2, TSN, ANXA7, COG1, MRPS26, TAOK1, MAPKAPK5, NSMCE2, CCDC12, SDHB, ATXN1, TRIM8, SUPT5H, EIF2B2, USP10, ERI3, MCM3AP, SMN1, GNB2, TIMM17A, KPNA1, EIF2B1, CDC42, CHMP4B, VPS4A, FBXO38, ATP5PD, VPS11, CNPPD1, EXTL3, PSMB7, POLDIP2, NMT1, RPTOR, UBE2B, POLR3GL, SET, TLK2, FIS1, COA3, EEF2, MRPS21, E2F6, AAGAB, NAA60, ANP32A, LARS2, AFTPH, ZC3H18, PFDN5, SNF8, CDC37, CRIPT, STX18, DNMT3A, SMIM20, TXNL1, NOL10, EIF4E2, UROD, RNF181, LZIC, NDUFAF7, TMEM242, CCDC124, CINP, CYC1, GABARAP, RNF114, EXOC3, RNF121, PSEN1, NFYA, HERC1, UFC1, AAMP, FLOT1, UBAC1, ARF1, NDUFB10, PARP1, HADHA, LARP4B, AGGF1, HDGF, SNRNP27, PCMT1, THRAP3, BRF1, ZXDC, TMEM59, TRAPPC13, MTMR9, CARS1, CUTA, COX19, DGCR6L, ANAPC16, LTAP1, ZNF891, MTFR1L, DDX23, DPP7, RNF10, TUFM, RPS15, VPS39, YY1, CLPX, TXNDC12, IMMT, TBC1D22B, ATP5MF, PRDX5, ARMC8, UBE2K, CSNK2B, UGGT1, PSMB3, PAFAH1B2, SEH1L, UBXN6, STUB1, MRPS31, UBE2H, SENP2, RAB4A, GIT2, RUFY1, COX5B, INTS10, ATP6V0C, GRHPR, FIP1L1, GSR, ATP5F1A, PDE6D, U2AF1, ATG7, CASP3, ATP6V0D1, CIRSR, AP2S1, SSR1, TBCE, POLR2C, CD2BP2, RNF7, ABT1, COPS4, FAM177A1, UBTF, C19orf53, GTF3A, TIMM21, WDTC1, SURF1, GATD3, YKT6, R3HCC1, PPFIA1, NDUFV3, RAB7A, RNF13, GPR107, NDUFV2, NAPA, BTBD9, ANAPC1, PTP4A2, RAB1A, NDUFS6, UBE4B, CNBP, MRPS27, SPCS2, TPI1, MRFAP1, SAP18, OAZ2, SRP68, HMG20A, PARK7, BRD2, UQCRC1, ANAPC5, PITHD1, ZNF148, PRDM15, SUMO1, SMIM19, DCAF5, KDM3B, CHCHD5, TMEM219, FAM8A1, N4BP2L2, PEX16, PSMA7, HYKK, TMEM129, PRKCSH, UBL7, PPP1CC, KPNB1, GPATCH2L, LRRFIP2, EDF1, NUBPL, CHMP4A, HIPK1, KLHDC3, CHP1, OAZ1, ZFYVE16, PSMB6, COX8A, ILRUN, SCAP, UBXN1, LAMTOR5, LMTK2, GOSR1, ILKAP, MAX, PITPNA, DPM3, ROMO1, TMEM183A, AP2M1, FCF1, CTR9, FNIP1, MAP2K1, OST4, CAMKMT, PSMC3, C6orf89, MRPS10, AKT1, SMARCD1, EXOC2, TTF1, MAGOH, WIPI2, FASTK, ATG13, SNAP47, TCF25, NOL7, BRD3, PPIE, COX4I1, SLC25A28, C14orf119, SPCS1, ARPC4, ARIH1, COG4, EIF3I, BCL7B, CCAR2, FOXK1, NDUFAF3, SAFB, DAZAP2, ATP5IF1, GOLGA7, MED28, DNAJC11, NFYC, PSAP, UQCRH, ATP5ME, ZNF169, RBM22, LAMTOR1, CASC3, PPP2R5A, ADIPOR1, CNOT11, ALKBH5, SYNRG, MAP1LC3B, ZBTB34, VPS53, PRMT7, TPRA1, NCOA1, VWA8, VCP, STK25, TMBIM6, PEX13, POMP, COA4, NDUFB9, PAFAH1B1, GLYR1, NDUFV1, PAK2, MTIF2, RAF1, NAPG, UBA52, DCTN2, SRSF4, UBAP1, TAF7, PDE12, TMEM120A, HSPA4, UBE2D2, NOA1, AZIN1, TUSC2, TOLLIP, EAF1, LRPAP1, TM9SF4, ATP5MG, FIG4, AUP1, MUL1, PPP1R2, PSMG4, HDDC3, SNRPD3, ADIPOR2, INTS1, NAP1L4, CRCP

Column: elife-79592-supp1.xlsx-overlap_safe-active-Unnamed_11
Genes (19): TXNL1, FNIP1, FBXO38, MED28, R3HCC1, EXOC2, PSAP, FOXK1, ABT1, PIKFYVE, DTNBP1, NOL10, COPZ1, LMTK2, SMN1, HIPK1, TMEM183A, SAFB, UGGT1

Column: elife-79592-supp5.xlsx-Pansio-1_113339961-113340514-external_gene_name
Genes (44): LIX1, SMIM10L1, DNAJC15, EPHA4, CCDC152, GREB1L, ZEB2, MLKL, CALCB, UPK3B, IRAK4, MKKS, PUS7L, ZIM2, SPP1, H2BC3, LMX1A, CDH6, SYT11, DCAF12L1, FOXL2NB, RXRB, ASPG, TTC39C, PARM1, PCDHA6, PPP1R11, GAD1, LEF1, SP5, MUC20, VWF, CASP9, LMO1, SIX3, POTEE, RWDD2B, PRTG, PEG3, POTEF, POTEI, RHBDL2, H3C3, FAM110C

Column: elife-79592-supp5.xlsx-Olônne-18_56534775-56536439-external_gene_name
Genes (51): PPP1R11, CASP9, IL24, RWDD2B, ZNF572, TAS2R19, H2BC3, ZEB2, GLIS3, H3C3, LIX1, FOXL2NB, UPK3B, SIX3, RTP1, SPP1, TSPYL5, SP5, CDH9, PEG3, PIWIL2, MUC20, TCEAL5, RGN, LMX1A, TTC39C, YAF2, LEF1, DNAJC15, LMO1, PUS7L, VWF, GAL, CCDC152, FOXB2, GAD1, PRTG, PRH2, SPINK5, QNG1, DCAF12L1, PARM1, IRAK4, POTEF, EPHA4, TRIM69, CDH6, TMSB4Y, MT1A, CALCB, GREB1L

Column: elife-79592-supp5.xlsx-Keppel-19_5400761-5402139-external_gene_name
Genes (81): H2BC3, ZEB2, SPTSSB, TRDN, SP5, PCDHB5, UPK3B, RWDD2B, ZFP3, TSPYL5, PIWIL2, FAM24B, LMX1A, SIX3, FBLN7, ASIP, HACD1, MACROH2A2, MSX2, LGI1, SPINK5, FBN2, CD37, TCF19, DNAJA4, ZFHX4, OR2B2, NR2F2, IL36G, H3C3, CASP9, ZNF677, RTP1, MKKS, TAS2R46, TSPAN18, GLIS3, ZNF572, IL15RA, PAX6, GAD1, ACTA2, EPHA4, TMEM88, CCDC169, FOXL2NB, FOXB2, TTC39C, WLS, CDH6, HTR1D, EVI2B, PPP1R11, LMO1, TRIM69, EFNB1, TRIM4, LIX1, SPP1, ARHGAP36, TCEAL5, YAF2, GALNT3, PRH2, VWF, GREB1L, LAYN, CCDC92, DCAF12L1, TSPAN11, IER3, PRTG, RGN, PAMR1, ENC1, LEF1, MYO3B, PRDM1, PLPPR4, NPY5R, ZNF503

Column: elife-79592-supp5.xlsx-WT_H1-external_gene_name
Genes (111): TFPI2, MYC, RAB20, CDRT4, TAS2R1, CACNA2D4, PDE8A, CD37, PRH2, CAV1, LCP1, DNHD1, PLPPR4, OLAH, SMIM10, TTC6, UPK3B, AMOTL2, AKT3, INMT, COL5A2, CLDN18, OR2T7, GSDMB, TNFRSF19, VASN, TUBB2A, GNRHR, GCNT4, NRXN1, ABCA8, CPLX2, LMO1, SERTM2, MKKS, LRRC18, ASIC3, FCRL1, TRIB3, EPHA4, CD3G, TCF19, POU5F1, GPR87, LHFPL6, PRNP, SIAH2, SLC6A16, ODC1, TIE1, JDP2, CSRP1, ARR3, EVA1B, CCN2, SOCS3, ASIP, OR56A4, BAMBI, H2AC16, UCP3, TMEM200B, CCN1, FMN1, JAKMIP2, SPACA3, H4C12, TAS2R19, SLC3A2, FAT2, PCDHGA12, FOXJ1, SLC7A5, PRTFDC1, SPP1, GREB1L, ADAMTS1, NOSTRIN, PARM1, IL36G, CDH9, CYP26C1, KCNV2, BCO2, CLEC2D, HMX3, ACTA1, BCHE, RND3, DACT1, SAMSN1, BBOX1, PRR4, ADM2, PDZD4, DLGAP1, MPP1, MT1A, GAL, RGN, PPP1R11, GK3, GCM1, NTS, ZEB2, EVI2B, SCARF2, PCDH11X, ECSCR, A2M, EPCAM

Column: elife-79592-supp6.xlsx-Pansio-1_113339961-113340514-external_gene_name
Genes (23): MYOT, PSMD5, ZNF559-ZNF177, FTCD, KIAA1755, CRYGD, CASP9, POTEE, TSPYL5, ZNF132, LAMTOR5, LRRC61, RPP21, QPCT, THUMPD3, CCDC152, CHCHD2, HLA-DRA, NGRN, ECHDC3, ZNF717, DNAJA4, VASN

Column: elife-79592-supp6.xlsx-Keppel-19_5400761-5402139-external_gene_name
Genes (50): SQSTM1, TSPEAR, ZNF559, DPEP3, SERPINE1, BEX5, PABPC4L, TSPYL5, ZNF717, ZNF667, CHMP4C, ENPP2, DPYS, ECSCR, ZNF559-ZNF177, ZNF883, THUMPD3, RALYL, GPR50, H4C11, UPP1, DNAJA4, LAIR1, TMEM35B, ZFP3, PLXNA3, ELF2, PCDH17, CDHR4, FLRT1, PCDHB5, VASN, NR3C2, CASP9, LRRC61, C19orf33, IZUMO2, ARHGAP33, RGS5, SALL3, CXCL5, VGF, TXNRD2, ZNF439, ANXA1, PLAU, ZNF827, BNC1, CAV1, TPPP
